Gene lists read by software from the paper's tables and supplementary files (Rummagene). Names were converted to human gene symbols, whatever the organism studied; row order is not kept.

Genes (16): ARRB2 ATP5PF CAPZA1 DENND10 DNM1 DYRK2 ERV3-1 GABPA HADHB PPP1R12B RBM39 RFTN1 RNASEH2C SMIM24 ST7L TLE1
Column: 41398_2023_2441_MOESM2_ESM.xlsx-ASQ_psychomotor_3_years-Associated_genes
Caption: 0.40 times that of children prenatally exposed to unmedicated maternal depression (confidence interval [CI]: [0.2**8**)  Supplementary Information, Supplementary Table 8

Genes (146): AADAT AK8 AMER3 ARHGEF25 ARID3C ATP1A3 ATP5MC2 ATP5PF ATP6V1B1 B3GAT2 BASP1 BBS10 BEGAIN BMP4 BSX BTBD17 C1orf115 CACNA2D3 CACYBP CALCA CASZ1 CCDC121 CCDC15 CCDC152 CCDC8 CDH22 CFAP70 CFAP77 CLMP CLYBL CRISP1 CRISP2 CST6 CYP4F22 CYS1 DBX1 DCUN1D4 DENND10 DMTN DNAI1 DNM1 DYRK2 EIF3L EPB41L1 ERBB2 ERV3-1 EXOSC2 FAM124A FAM219A FBLIM1 FBN2 GABPA GAL GAS2L3 GMCL1 GPN1 GPRC5A GPX1 GRM4 GSK3A HDGFL3 HOXC4 HOXC5 HOXC6 HSD17B13 IGDCC3 IGFBP4 INSRR ITGA2B KCNJ5 LDB3 LHX8 LRRC3B LTK LZTS3 MCMDC2 MESP1 MLNR MT1B MYBPC2 MYF5 NAB1 NME5 NRG2 NTRK1 PDE6B PELI3 PER3 PEX10 PFN3 PGAP3 PNMA8B POLD2 PPP1R12B PRICKLE1 PRRT4 PSKH2 PTHLH PURA RAB33B RAB5C RAP1GAP RASGEF1A RASGRF2 RBM20 RBM24 RBM39 RERG RFTN1 RNASEH2C RPLP1 RTKN RWDD2B SARM1 SCN4A SERTAD4 SHANK2 SLC6A2 SMAD2 SOX10 SPACA9 SPEG SPSB1 SSC5D SYT3 TBC1D15 TFDP1 TLE1 TLX2 TMEM128 TMEM256 TP53TG3D TRADD TRIM9 TSNARE1 TTYH1 UBTF UNC13A UQCR10 UQCRC1 USP43 WNT2B WNT6 YWHAQ ZMAT5 ZNF280D
Column: 41398_2023_2441_MOESM2_ESM.xlsx-ASQ_communication_trajectory-Associated_genes
Caption: 0.40 times that of children prenatally exposed to unmedicated maternal depression (confidence interval [CI]: [0.2**8**)  Supplementary Information, Supplementary Table 8

Genes (19): ATP5PF COL2A1 DENND10 DYRK2 ERV3-1 FAM131B GABPA KIFC3 LTBP4 MEGF6 PEX10 PPP1R12B PRAME RBM39 RFTN1 RNASEH2C RNPEPL1 SHANK2 ZNF302
Column: 41398_2023_2441_MOESM2_ESM.xlsx-ASQ_psychomotor_trajectory-Associated_genes
Caption: 0.40 times that of children prenatally exposed to unmedicated maternal depression (confidence interval [CI]: [0.2**8**)  Supplementary Information, Supplementary Table 8

Genes (78): AADAT ARHGEF25 ARID3C ATP5MC2 B3GAT2 BASP1 BBS10 BEGAIN BMP4 BSX BTBD17 C1orf115 CACNA2D3 CACYBP CALCA CASZ1 CCDC152 CCDC8 CFAP70 CLMP CLYBL CST6 CYS1 DBX1 DMTN EXOSC2 GAL GAS2L3 GMCL1 HOXC4 HSD17B13 IGFBP4 ITGA2B LDB3 LHX8 LRRC3B LTK MESP1 MLNR MYBPC2 NME5 OTOG PDE6B PER3 PEX10 PFN3 POLD2 PRICKLE1 PRRT4 PSKH2 PURA RAB5C RAP1GAP RASGRF2 RBM20 RBM39 RPLP1 RTKN RWDD2B SARM1 SCN4A SERTAD4 SLC6A2 SMAD2 SOX10 SPEG SPSB1 SSC5D TBC1D15 TLX2 TMEM128 TRADD TSNARE1 TTYH1 UNC13A UQCRC1 WNT2B ZNF280D
Column: 41398_2023_2441_MOESM3_ESM.xlsx-ASQ_communication_trajectories-Associated_Genes
Caption: CpGs, while four CpGs were positively correlated (>0.5) between blood and brain (Supplementary Table **12**)  Supplementary Information, Supplementary Table 12

Genes (5): FAM131B PEX10 RBM39 RNPEPL1 ZNF302
Column: 41398_2023_2441_MOESM3_ESM.xlsx-ASQ_psychomotor_trajectories-Associated_Genes
Caption: CpGs, while four CpGs were positively correlated (>0.5) between blood and brain (Supplementary Table **12**)  Supplementary Information, Supplementary Table 12

Paper: PMC10163054
